Paper: PMC2677868
Gene lists read by software from the paper's tables and supplementary files (Rummagene). Names were converted to human gene symbols, whatever the organism studied; row order is not kept.

Column: gkp101_nar-01339-m-2008-File010.xls-Hoja1-GeneSymbol
Caption: [Supplementary Data]
Genes (29): AGPAT3, AP4S1, ARHGEF12, CCNE2, CDK2AP1, CHCHD10, CHD8, CRADD, CRISP3, CSH1, DCP2, DHX29, DUSP3, KIN, KLF13, KLF15, MTMR9, NIN, NUCKS1, NUMB, NUP58, PCNX2, RASA2, ROR1, TMEM123, TRMT112, TYMS, USP11, ZNF655

Column: gkp101.nxml--Gene_symbol
Caption: were found to be down-regulated in CHD8-depleted cells (Figure 2A, B and C and **Table 1**)  Selection of up- and down-regulated transcripts in CHD8-depleted cellsUp-regulated genesCSH1NUPL1DKFZp451J1719ARHGEF12CRADDRASA2Down-regulated genesCDK2AP1DHX29USP11KLF13NUCKSROR1CCNE2KLF15PORIMINZNF655AGPAT3CHD8NINTYMSCRISP3KIN
Genes (21): AGPAT3, ARHGEF12, CCNE2, CDK2AP1, CHD8, CRADD, CRISP3, CSH1, DHX29, KIN, KLF13, KLF15, NIN, NUCKS1, NUP58, RASA2, ROR1, TMEM123, TYMS, USP11, ZNF655
